Paper: PMC8455575
Source: Rummagene, which extracts columns of genes from supplementary tables. Genes are given as human symbols even where the study used another organism, and not in the table's order.

Column: 42003_2021_2621_MOESM4_ESM.xlsx-Fig_6b-Patient; 42003_2021_2621_MOESM4_ESM.xlsx-Fig_8b-Patient; 42003_2021_2621_MOESM4_ESM.xlsx-Fig_8c-Patient
Caption: Source data are provided with this paper as “Supplementary Data **1**  Supplementary Data 1
Genes (8): ALS2 ANG FUS SETX SOD1 SPG11 TARDBP VAPB
